Paper: PMC9663485
Source: Rummagene, which extracts columns of genes from supplementary tables. Genes are given as human symbols even where the study used another organism, and not in the table's order.

Column: fonc-12-1034605.nxml--Unnamed_0
Caption: expressions were associated with higher pathology stages by using multivariate linear regression analyses ( **Table 3**)  Multivariate liner regression analyses of the pathology stage of prostate cancer correlated with clinical characterizes and key genes(Intercept)AgePSAKAT5GLYATL1TP53ARCD274SDHD
Genes (6): AR, CD274, GLYATL1, KAT5, SDHD, TP53
